Paper: PMC12260175
Source: Rummagene, which extracts columns of genes from supplementary tables. Genes are given as human symbols even where the study used another organism, and not in the table's order.

Column: mbc-36-ar87-s006.xls-3_True_secretome_TS-Unnamed_2
Genes (352): CHRDL1, CPA2, ANOS1, TOR1A, PROS1, CD59, TGFB2, C1RL, HMCN1, GDF6, IFI30, SFRP1, DNASE2, SDF4, DCN, SIL1, ANGPTL4, C1R, C1QTNF5, CHID1, TLL1, RBP4, GLA, APOC3, LGALS3BP, GANAB, DCD, PSG1, LAMA4, P3H1, SERPINA1, CTSD, ART1, GUSB, LTBP1, ECM1, MATN3, MANF, THY1, PCOLCE2, NPC2, ABI3BP, COL1A1, GM2A, SSC5D, C1S, HSPA5, MSMP, PRDX4, C6, FBLN5, PSAP, LSAMP, CHI3L1, FAM3C, PLBD2, GPC1, MSLN, CRELD2, GAA, CUTA, SEMA3C, LTBP2, ADAMTS15, PLAUR, LAMA5, SERPINA5, SELENOP, IGFBP5, C17orf58, COL12A1, FBLN7, MGP, FBN2, NTM, EDIL3, ERP29, RNASET2, HEXB, H6PD, PTX3, LRRC17, B2M, METRNL, HTRA1, CFI, CA11, CLEC3B, TXNDC5, GATD1, TNFRSF11B, HHIP, PAPPA, ULBP3, P4HB, LIPA, APOC1, LGMN, CALR, GPC6, MEGF6, PDIA4, NAGLU, APOE, PCSK1N, NID2, CFB, SERPINH1, IGFBP7, CD55, LPL, COL14A1, PDGFRL, SLIT3, CPZ, SPP1, CTSZ, PDGFC, MAN2B2, COL6A1, NID1, SELENOM, COL4A2, COLGALT1, LRPAP1, SMPDL3A, HTRA3, IGFBP2, FKBP2, LRG1, SIAE, ASAH1, THBS1, CEMIP, CNPY4, CNPY3, PXDN, SBSN, FKBP9, PLAT, TXNDC16, CFH, MMP11, MYDGF, SUMF1, ERO1A, METRN, TOR2A, MANBA, PSG4, LOXL3, GALNS, P3H3, NTN4, BGN, CNPY2, CRTAP, DKK3, ADAMTSL1, PTN, CST2, SULF2, ADAMTS1, CTSF, FUCA1, SERPINE1, MESD, IGF2, CLU, ADAMTS12, CCN2, CTSO, NT5E, TWSG1, COL7A1, CTBS, CALU, NENF, CPQ, IL11, FN1, PCYOX1, SEMA7A, RGMB, TFPI2, COL8A1, GPC4, LOXL1, THBS3, CST3, WNT5A, PLA2G15, COL5A1, NUCB1, CP, GPX3, SPOCK1, PTGDS, CD109, GBA1, MDK, TOR1B, GNPTG, BMP1, ADAMTSL3, SRPX, TAPBP, ENDOD1, TSKU, DNAJB11, CTSL, GLB1L, GNS, LAMB1, CCDC80, AZGP1, PRNP, MFGE8, FSTL1, INHBA, VWA1, STC1, PSG3, IDS, RNPEP, P4HA1, PDGFD, ULBP2, COL5A2, CHGB, GSN, OLFML2A, SERPINF1, RCN1, EFNA1, FST, CTSH, CPE, CTSC, POFUT2, HYOU1, PRKCSH, P4HA2, SPARC, OLFML3, SPARCL1, PPT1, GAS6, C4A, SCPEP1, OS9, MCFD2, SEMA3B, IGFBP6, DNAJC3, SCG2, SERPINE2, FUCA2, C3, MAMDC2, CPA4, MINPP1, PDIA6, GLB1, ERP44, CTSB, SERPINA3, VEGFC, LTBP3, SERPINB2, PSG5, SEMA3A, MATN2, APOA1, PLOD3, PPIB, NEGR1, FSTL3, INS, ARSB, PRCP, THSD4, LOXL2, FBN1, TIMP2, EFEMP1, SOD3, LOX, PRG4, PDIA3, ADAMTS7, CCBE1, HSP90B1, DIPK2A, TGFB1, DNAJB9, SRPX2, PRSS23, RCN2, ANGPT1, MMP19, COL18A1, WNT5B, ANGPTL2, SMPD1, GRN, MAN2B1, LAMB2, POSTN, TNC, FIBIN, VCAN, TGFBI, TPP1, DRAXIN, NAGA, DNAJC10, LAMC1, LTBP4, ITGBL1, NXPE3, HSPA13, RARRES2, C1orf56, HEXA, TIMP1, SERPINI1, FKBP10, NEU1, STC2, RELN, CCN1, MMP2, CTSA, BTD, IGFBP3, AGRN, VGF, TFPI, PLOD1, HSPG2, PLOD2, NUCB2, TXNDC12, OAF, GGH, IDUA, C1QL1, COL4A1, SULF1, ERV3-1, OLFML2B

Column: mbc-36-ar87-s006.xls-4_TS_vs_CCDvIP-Unnamed_2
Genes (813): SEMA3C, RBMX, NAPG, ZDHHC13, NDRG1, MESD, SEMA3A, CTSC, BCAP31, LRG1, GAA, LPL, LSAMP, MDK, ADAM9, CPD, TIMP1, POFUT2, MGAT2, CFB, NOMO1, PRG4, STX6, BAG6, CNPY2, CKM, PRDX1, RRAGA, MYOF, P4HA2, CPZ, PRSS23, CHST7, STX5, IL11, PLOD3, MAN1B1, FGF2, C1QL1, ATG9A, RBM4, IGF2BP1, SACK1H, PRKCSH, TGOLN2, HSP90B1, STX8, RARRES2, COPS4, GOSR1, SIAE, LAMTOR1, RICTOR, TFPI2, LAMB2, DCD, POR, CKMT2, SLC2A1, KIF14, GLT8D1, NUDT21, NEGR1, CRYAB, CFI, DDOST, IRF2BPL, EFNA1, ITPRID2, TGFB1, RALA, PTN, FIS1, NPC2, UTP6, RER1, NCAPD2, LRRC59, TPBG, UFL1, FAR1, HSPA5, RCN2, PFN1, RDH11, OLFML2B, MAN2B2, SLC12A4, P4HA1, NOP2, IFI30, FKBP9, EFEMP1, B4GAT1, EXT1, CFH, TPST1, C17orf58, PDGFC, GPR107, HTRA3, SERINC1, MANBA, TNFRSF11B, SCYL1, ATP2C1, GLB1, MSLN, SHROOM3, ABLIM3, P4HB, MLEC, HSPA13, STX4, TWSG1, TYMS, NELFA, RAB35, RAB9A, GPX3, LGMN, TMEM115, VPS39, LRP10, MMP14, BTD, LRRC47, LMNA, PLD3, GGH, ARG1, TRIM4, SLC16A3, KIAA2013, DPYSL3, IDUA, APOC3, SFRP1, TOR1B, PDGFRL, DKK3, EIF3A, DNAJC13, PDIA4, WBP11, SLC35C1, CPQ, RAB15, NCKIPSD, ASPH, SLC9A6, XRCC1, TGFB2, ALCAM, SYNGR2, WLS, ANGPTL2, SRSF5, APOC1, NCEH1, GNS, COL8A1, RFC5, ERV3-1, TFRC, UTP4, TM9SF3, GSN, GPC6, MAN2A1, MDFIC, RBP4, TOMM34, IGFBP7, HLA-B, TGFBI, QSOX1, RABAC1, EIF3B, VAMP5, POSTN, EMC1, SORT1, CTSL, SCAMP3, ANGPTL4, NEU1, TXNDC5, FGB, TCP1, RIC8A, FSTL1, NAGA, MIA2, UGP2, PLBD2, DSEL, PRDX2, DAGLB, RNPEP, MAN2B1, GALNT1, LRPPRC, CA11, CTSD, EIF3C, CDK3, GAS6, CRIM1, NELFE, CDC50A, PSMD8, OAF, DBNL, ADAMTS15, LTBP2, CP, CKAP4, STEAP3, CD59, EXOC3, PXDN, SERPINA1, MANF, LIPA, VPS51, MGAT5, FAM3C, EPHA2, VCAN, ILF2, SSR4, CDK2, TECR, HLA-C, ANTXR2, THSD4, BAD, NOP56, DHFR, HHIP, PROS1, VAMP7, B3GALT6, DRAXIN, NUP54, STOM, C6, SERPINA3, AGTRAP, LAMP1, ATP6V0D1, SLC9D1, EIF3F, TMEM165, FAM20B, CNPY3, TM9SF1, OLFML2A, INHBA, POLR2A, TMEM179B, PCYOX1, CTSF, PRDX4, ARHGAP17, PSMA4, MAMDC2, APOB, CHGB, CCDC80, CCN1, HSPA1L, SSR1, METRN, XYLT2, FLYWCH2, SELENOP, PTGDS, GM2A, ARHGEF2, SIL1, PSG1, APOE, LRRC40, SLIT3, INS, TTC9C, TFPI, RAB6D, HEXA, ENTPD6, ASAH1, MMP2, NOMO2, RGMB, PRKDC, MGAT4B, SGPL1, ATP2A2, EGFR, NT5E, HNRNPA1, MYDGF, SERPINI1, LIG1, TCERG1, G6PD, COL7A1, DIPK2A, SPARC, CEMIP2, CLINT1, DOP1B, STX7, KIF11, CCN2, ALB, TFE3, OLFML3, CNOT1, ADAMTS1, FKBP4, NXPE3, FAM234B, PCOLCE2, RPS27A, PHLDB2, IPO9, HSPG2, CHST11, CST2, TM9SF2, KRT8, MATN3, TPP1, RPN1, FUBP1, ST6GALNAC4, RAP2B, ACTN2, LDLR, B4GALT7, IGFBP6, PLXNB2, TSKU, UGDH, TAPBP, TMEM44, RRM1, CTSA, SNX24, COLGALT1, CD2AP, ALDOC, C1GALT1, CKB, GBA1, EXOC5, SLC35B2, EHD1, ENDOD1, CPA2, AGRN, KRT73, CALU, DSC1, MAP3K11, SCAMP1, GNB2, PSG4, HPX, DYSF, SRPX2, LCP1, CCND1, MMP11, DLGAP5, ALDOA, FST, ECE1, CPE, PLAT, SLC38A10, TIMP2, BRMS1, CLU, H6PD, LMO7, GALNS, RAB2A, PDGFD, CLEC3B, ABHD12, FBN1, PLOD2, PDE4DIP, ITPR3, CISD2, BPNT2, ATP6V0A1, DPP9, B4GALT5, PDIA3, LNPEP, EMC2, FMNL2, CHRDL1, GPRC5A, NUCB2, SDF4, SQOR, SCAMP2, C1orf56, METRNL, BMS1, AHNAK, CTU2, SH3KBP1, EIF3I, MAN1A1, RAP1B, VEGFC, NCAPG, TXNDC16, STC1, DCBLD2, SERPINH1, CORO1C, TXNDC12, SERPINF1, LRPAP1, SERPINA5, TNC, FSTL3, ADAMTS12, IKBIP, C1QTNF5, HNRNPR, SCG2, CHPF2, ELOVL1, IGFBP3, SBSN, LANCL2, RRAGB, GNPTAB, CEMIP, TMEM205, DSE, DAB2, UST, POGLUT1, LOXL1, STX10, FRYL, GLB1L, NTM, VGF, CD109, ATP9B, DHX30, ECM1, RCN1, CPA4, GANAB, BSG, HS2ST1, SERPINE2, ENTPD7, ITGBL1, P3H1, SRSF11, GRN, IGFBP5, HMGB1, GATD1, NAGLU, TMED10, DAD1, TMPO, CUTA, HTRA1, MAP4K4, GOLIM4, DLGAP4, CROCC, GOLM2, ITIH4, DNAJB9, C1RL, CRELD2, MCFD2, MANEAL, LIG3, VTI1A, EIF3E, EDIL3, FUT8, SPARCL1, SEMA7A, VAMP3, LOXL2, ATP11C, NPM1, STX16, HBB, CCBE1, SNRNP200, CHST14, BAG2, TLL1, IDS, SV2A, VDAC3, AXL, SOD3, PRNP, MAN2A2, C1S, MXRA7, PTX3, FKRP, ATP6V0A2, HLA-G, MFGE8, CANT1, CTSB, PRCP, ULBP3, LPCAT1, CALR, HSPA6, PLA2G15, RHOA, LTBP4, SPOCK1, BASP1, DCN, P3H3, HMCN1, PRDX6, PCSK1N, ARF6, SFT2D3, PBDC1, WASL, MINPP1, SRRM2, UXS1, LOXL3, CANX, MYBPC1, VWA1, MTDH, CHST12, RAB1B, CRTAP, GORASP2, SLC35E1, GXYLT1, GIT1, PRKACA, FAM3A, HMGB2, SYPL1, GPC1, TMCO1, GALNT2, NID1, FKBP10, SULF2, KTN1, NDST1, CDH2, YIPF3, CD99, DNAJC10, THBS1, PREB, SMPD1, FKBP2, WNT5A, ANAPC5, GUSB, ERLIN2, MYO1B, TOR2A, GPC4, COL4A2, HSPE1, QPCTL, HSD17B12, LMBRD2, SEMA3B, STX12, PPT1, MSMP, ADAMTSL3, VTI1B, RRBP1, ANOS1, DLST, THBS3, KIAA0319L, B4GALT1, BTAF1, ANGPT1, RAB7A, VTN, COL12A1, ART1, LBR, FUCA2, PSG3, HM13, ARSB, DNAJB11, PARP14, SLC38A2, TMED4, B3GAT3, FBLN7, TBC1D15, PSAP, UGCG, C3, BOP1, OS9, LAMA4, QSOX2, ERP29, FBLN5, CUX1, MAN1A2, PRC1, ROCK1, ST3GAL4, EXTL2, ATP1A1, VAMP4, BGN, FTSJ3, CHID1, CD47, KRT75, COL14A1, STING1, FN1, GLCE, NUCB1, PLAUR, FBN2, BMP1, HYOU1, LYSMD3, CDC16, THY1, ERO1A, NTN4, CHST3, IGF2BP2, ATP7A, COL4A1, WNT5B, WDR36, SRSF9, KRT82, CHPF, MEGF6, RRAS2, GOT2, SYNM, PODXL, PGK1, YIPF4, COL6A1, IGFBP2, SELENOM, LGALS3BP, GLA, SERPINE1, ST3GAL1, SMPDL3A, DNASE2, GNB1, ZFPL1, HEXB, SPRYD7, LRBA, C4A, LRRC17, SLC12A9, LTBP3, TMED9, PAPPA, POGLUT3, SUMF1, TMED7, TMED1, FIBIN, PPIB, LRP1, ITGA3, NCSTN, CD44, APOA1, FUCA1, RAB2B, GDF6, GNA13, LAMA5, ARHGAP22, TMEM33, MMP19, TARS1, SULF1, HPS6, STC2, B2M, SNU13, GALNT10, ADAMTS7, YIF1B, PLS3, AZGP1, LAMB1, BAG3, SRPX, MGP, PLOD1, CTSH, DYNLL2, GALNT4, QKI, GLG1, DNAJC3, TPCN1, SERPINB2, IRAK1, CTSO, SLC9A7, LOX, KRR1, CTBS, RNASET2, ITGB1, CST3, SLC3A2, MGAT1, PRPF6, C1R, CHI3L1, RAB11FIP1, SPP1, NENF, NOMO3, CD55, KRT18, DCTD, GOLM1, COL1A1, TPST2, COL5A1, GNPTG, ULBP2, FNDC3B, GOLGA5, ADAMTSL1, GARS1, TOR1A, IGF2, ANXA6, CNPY4, MATN2, DDR2, CTSZ, LAMC1, GOLGB1, PI4K2A, SLC39A14, POMGNT1, PSG5, COL18A1, ERP44, LONP1, TM9SF4, RELN, YIPF6, LTBP1, BET1L, PRPF8, RAB11B, PGRMC1, PDIA6, NID2, SLC61A1, HLA-A, ABI3BP, HBA2, COL5A2, LAP3, GALNT7, SSC5D, UTP18, FAF2, EEF1A2, H2AX, ZDHHC17, FKBP8, SCPEP1, SF3B2, POLD2

Column: mbc-36-ar87-s006.xls-5_TS_vs_CCDvIP_2nd-Unnamed_2
Genes (1189): P4HB, SCAMP1, HMGB1, VAT1, SNRPB, NTN4, STK39, SGMS2, CHERP, TRIM4, SDC1, TMEM9B, MATN2, PACC1, HS2ST1, SIL1, SCAMP2, VGF, SERPINE1, MAN1A2, NOL10, CALD1, ECI2, CLPTM1L, SOD3, B2M, MPZL1, GBA1, STARD3NL, FIS1, IKBIP, PPP1R18, PLPBP, PABPC4, MTOR, RBM10, CTSZ, RAB12, CCBE1, PDIA6, PKD1, PDGFC, EXT2, HLA-C, LPCAT2, IGFBP3, FNTA, MACROH2A1, TBL3, PGAP4, CPA4, MAN1B1, NUP98, YBX3, ATP6V1A, GREB1L, F11R, SERPINB2, MYDGF, GLB1L, SLC38A10, B4GAT1, METAP1, SYNE2, MMGT1, RGMB, OAF, PLCB3, EXTL2, RAB2B, PRNP, CNPY2, UGGT1, SNRNP70, NECTIN2, CHRDL1, TIMCC, SLIRP, NPLOC4, ATXN2L, TTI1, STC1, FZR1, EMC7, IFI30, DIPK2A, TCAF1, RAB13, POSTN, SELENOM, MRTFB, METRNL, IFITM3, NMD3, KRT2, TNFRSF11B, RRAS, PCOLCE2, SLC35A2, MGAT1, CDK5RAP2, USP33, MAN1A1, DNAJB11, RPSA, SPRY4, B3GLCT, PCDHGC3, INPPL1, KIAA2013, HSPBAP1, SGPL1, ST13, SCAMP3, ATP5F1A, WDR46, LEMD2, SYS1, PLPP3, CRTAP, ABHD12, SLC1A5, APOA1, MIA3, ADAMTS7, ENTPD7, TLL1, RNF181, TAPBP, KCTD5, MYO1F, TMEM248, SEC63, NOMO1, NHERF2, FSTL1, CDV3, LRPAP1, SFT2D3, PI4K2A, FBN1, GLG1, GYS1, ST3GAL2, ERP29, BLMH, SORT1, HTRA3, TRIM59, ZFAND6, TAX1BP1, YIPF2, G3BP1, FJX1, RBM34, C1GALT1, SRPX2, FBN2, MOB4, ATP2B1, LCLAT1, CPT1A, SERINC1, GALNT4, SLC20A1, CD44, SLC35A3, VAMP2, HMGB2, INS, ERO1A, SDF4, THY1, GM2A, VCAN, APIP, GOLGB1, CLEC3B, C1S, FIGNL1, TXNDC16, PAQR3, HSD17B4, TNFRSF12A, CFB, FUT8, AS3MT, PLPP6, IMP3, MMP11, ANGPT1, KTN1, FBXW11, ITPR3, NENF, EMC2, PLK1, C17orf58, PHLDB2, SNRPD1, F2R, EXT1, FAM177A1, CA11, EDIL3, LOXL2, TXNDC5, STX7, CHPT1, CDC50A, RPS10, NUP107, SYNJ2BP, COL4A1, PRRC2C, CTBS, TMEM41A, RUFY1, FKRP, PUM2, PDIA3, TMEM106B, PPP1R13L, CYB5A, PTGDS, SLC35E3, NCBP2, ZYX, ERV3-1, DNAJB9, GCNT1, TUBG1, EWSR1, DNAJC3, CUTA, RAP2A, MAN2B2, MANEAL, MAN2A2, PBDC1, TFPI2, MGAT4B, TOR4A, CTSB, GSTK1, DRAXIN, IDUA, PDLIM1, ZDHHC20, STAT3, NCLN, PTX3, P3H4, STEAP3, FLOT2, SERPINE2, SSC5D, CPE, CCDC80, SSR3, SERPINH1, LTBP3, GPC6, POLE3, PSME4, EIF2B5, NUP205, COL8A1, NOL11, LTBP2, FUCA2, MMP2, KRT75, PRPSAP1, GNB2, STC2, CMC1, SV2A, TRIM27, EIF2S1, C3, TRIM5, POLD3, HMGN1, HSPBP1, TIMM50, EFCAB14, ANOS1, ZDHHC21, PCYOX1, PSAP, PSG3, APOC3, USP32, CRELD2, LTBP4, SLC35G2, DPY30, ADAMTS1, USP24, MDFIC, MYL6, FKBP9, ABCD3, OXTR, NOC4L, HSPA5, VWA1, RBBP4, UTP15, AXL, TIMP1, TRIM11, NEU1, PELO, MYO1E, PREPL, IGFBP6, CWF19L1, MME, GLA, OLFML2A, SBSN, PPA1, CEMIP, RALB, TM9SF3, NUP35, ALG5, SPARCL1, PPIB, PDIA4, CHID1, MYH10, UBIAD1, B4GALT7, VASN, ACTBL2, MGST2, STX8, B4GALT1, LRRC17, ATP11B, LAMB1, GALNT7, CALCOCO2, CPZ, CANT1, CFH, B3GALT6, SCG2, NT5E, FAP, SLC35E2B, QSOX2, DDR2, THBS1, MATN1, SLC35D2, FHIP2A, UXS1, DNAJC13, SEMA7A, EMC3, DAGLB, MYH11, CDK4, NRDC, PPIL1, EXOSC7, RPS21, SLC7A6, ITGA5, SLC25A3, CLU, DNAJA1, PPP6R3, C1QL1, NAGA, RBM15B, FKBP10, LRP1, PABPC1L, NXPE3, SLBP, GGH, UTP14A, IRF2BPL, DNAAF5, CHI3L1, DNASE2, SEMA3B, GTF2F1, RBM33, ABI3BP, GNB1, PLOD2, TPBG, SUPT16H, ICMT, DPYSL2, DSG2, ACSL1, WIPI2, MT-CO2, MBTPS2, POLD2, RRP15, TOR1A, DCD, LRG1, UFD1, WTAP, TENM1, RCN2, TMA16, B3GNT9, GXYLT1, SLC43A3, COL14A1, FST, RBP4, FSTL3, OSTM1, UTP20, SRGN, CTSH, PLA2G15, SAP30BP, MYO1C, POMGNT1, CLCN6, B4GALT5, ARF6, RWDD1, APOE, ATP11C, SEPTIN2, PLXNB2, SPDYE12, GLIPR1, MET, SNAP23, HHIP, CDK5, SCARB1, MATN3, RXYLT1, EIF3F, MCMBP, ATP13A3, IGFBP2, ADAMTSL1, FKBP5, CERT1, ATP13A1, EXOC4, BSG, GATD1, SLC19A1, NOL6, AGRN, SNRPD3, HINT1, DYRK1A, QPCTL, MANBA, ATP6V1G1, DCP1B, NOP58, CCN2, CLN6, MYOF, MOGS, RHOA, TMBIM1, PRKCSH, FUCA1, GNAS, TMEM165, MRPS2, NOMO3, LSM3, SLC35B2, HYOU1, CP, COL1A1, LSAMP, TWSG1, KDELR3, ARHGEF17, TM9SF1, PALLD, SULF2, SERPINA5, BRI3BP, TELO2, TFRC, SPARC, YBX1, F3, RNASET2, NOP14, DDX56, APLP2, DNAJC10, GAA, AZGP1, PTPRJ, MGP, MMP19, GPX3, SSRP1, NUCB1, LIG4, BCAR1, ALCAM, B4GALT2, GNA11, MMP14, FAR1, IPO4, COLGALT1, GNPTAB, CIAPIN1, H6PD, ASAH1, NRP1, MDK, THBS3, USP11, KIDINS220, AGPS, GOSR1, SYNGR3, SMIM7, LAMTOR3, FILIP1L, GALNT1, MYL9, G3BP2, SEPTIN7, TGFBI, GNA13, EEA1, GLT8D1, LEMD3, TBL2, C6, CSGALNACT2, OLFML3, CTNNB1, JPT2, HRG, GNS, SLC25A5, ANGPTL2, PPIF, BAD, TOR2A, MAP1LC3B2, CTSC, SERINC3, AUP1, GPC4, IGFBP5, CCDC47, LPL, TMEM179B, NR2F1, DCN, MLH3, JTB, UBA2, CTSA, ADGRG1, FBLN7, MFGE8, XTBD1, LOXL3, RAP2B, ATP2B4, HFE, ALG3, ECM1, SEC11C, PLOD3, ACSS2, LASP1, HLA-B, KLC2, SULF1, SPATA7, SLC7A5, SLC35B3, PTRH2, DSE, KIF5B, ATP1B1, PIGK, ALG2, PRR11, CALR, LRP8, GALNS, STX12, SPP1, ANLN, PPIC, FMNL3, GAS6, ANTXR2, NDST1, MYADM, GNAI2, SLC35B1, OSTC, ITGBL1, PROCR, ANO6, TPCN1, CDK2, LGALS1, ANAPC7, CALU, TRIP12, TGM3, LRRC8A, PVR, PEX11B, NID1, LOX, B4GALT4, RNFT2, SPOCK1, ADPGK, CCNB1, SLC30A1, SLC25A6, PCSK1N, SERPINF1, WLS, TOP2A, BASP1, HSD17B10, SMPD1, IQGAP1, RSU1, DKK3, NPC2, SELENOI, RALA, MAT2A, LTBP1, CD2BP2, P3H3, CNOT7, PPIL2, GRN, ASPH, RCN1, GUSB, CMTM4, TMOD3, IL11, SEC61G, XRN2, MYO5A, CD55, GNG12, A2M, PHAX, GOLM1, SSR4, CHPF, EPM2AIP1, HEXA, GOLM2, SDC4, CD59, MFSD6, APOL2, LAMC1, PTDSS1, TPP1, P4HA2, WDR3, PABPC1, WBP4, SAPCD2, TOR1B, LPCAT4, CARM1, ARL1, B3GAT3, OSBPL9, LAMA5, TNFRSF10B, CYB5R1, CHORDC1, CDH2, WASL, ITPRID2, ARHGAP29, ADAMTSL3, OS9, BMP1, COL5A2, NDUFS6, CKAP4, MYO1B, PAPPA, LARP4, CDK5RAP3, LEPROT, APOC1, COL7A1, DERL2, ENPP7, URM1, NEGR1, HMCN1, NUFIP2, ME2, NDFIP2, HMOX1, SLC35A1, PREP, NUP153, LAMB2, KRT1, CHGB, MT2A, OSBPL11, B4GALT3, ULBP2, COL12A1, TMTC3, ADAMTS15, PCLAF, LSM14A, ELP2, GANAB, GALNT11, SF1, CTSL, SNRPC, IGFBP7, PSG1, COL4A2, PLOD1, COL6A1, RNF25, TLN2, PDCD5, PLPP2, PIP4K2C, KRT10, ETNK1, LRRC8C, RPN2, HSPA13, CD81, CHST3, SNU13, ST3GAL6, GSN, C1R, NDST2, GDF6, ATG9A, IMP4, EPHA2, FAM20B, KRTCAP2, TMEM245, CD47, AP1AR, C1QTNF5, LPAR1, MRPL4, ST3GAL4, CWC15, CEMIP2, NBR1, EFEMP1, STOM, HSPG2, VTI1B, PRMT5, TNIP1, FUS, UQCRFS1, UTP6, MRC2, SRPX, OSBPL3, EMC6, CTSD, HSP90B1, PON2, KIF3B, FAM3C, SLC16A3, CLCN3, CENPE, H3-7, MARVELD1, LGALS3BP, MYL6B, SIAE, NPTN, WNT5B, GLB1, PGAM5, SEC61A1, CYSTM1, PSG4, ITM2B, TM9SF2, DDB1, NAPG, TIMP2, TFPI, MSLN, HTRA1, CHST14, GCNT2, MCM3, CPQ, TPST2, BGN, MANF, MCM5, TSKU, ST3GAL1, ABCC1, PPAT, TNC, PFAS, PEX14, DLGAP4, COL18A1, BPNT2, SLC29A1, SLC9A6, ART1, PODXL, ANAPC4, FBXO30, PLD3, NAGLU, TMEM50A, SLC61A1, BTD, VANGL1, SEMA3C, B4GALNT1, PDGFD, CCAR1, SPCS1, ADAM9, CTTN, ABHD5, AGTRAP, PLAT, VEGFC, ZNF593, ZRANB2, AGFG1, SUMF1, SRPRA, CLGN, XPO5, SLC9D1, RWDD4, CRIM1, MANEA, ENDOD1, TPST1, CKLF, CLCN7, RACK1, ZDHHC13, EIF4E, PRSS23, HSBP1, NUBP1, TSC2, HEATR1, RBM8A, UGCG, WNT5A, ECE1, TMEM214, SEPTIN6, GPRC5A, ITGB1, LSS, ADAMTS12, SERPINA3, GALNT16, LAMA4, IGF2R, ATP1A1, LAPTM4A, G0S2, SPRING1, C1RL, SLC12A2, RABAC1, SNRPD2, ST6GALNAC4, TMEM192, LGMN, FNDC3B, GPNMB, PCARE, P3H1, LIPA, PPID, KDSR, APP, F2, TMEM123, ERP44, NIPA2, PTN, POFUT2, LDLR, FZD2, VPS18, ATAD1, AIMP2, CHST12, TPRG1L, SUGP2, MEGF6, METTL3, NID2, PAK2, DCBLD2, CTSF, CDHR3, PLAUR, NHERF1, PRCP, WDR36, VAMP7, SERPINI1, SF3B4, VPS33A, MGAT5, GALNT2, EFNA1, LSM6, USF3, SELENOP, SEPTIN11, RRAS2, METRN, KDELR2, SEMA3A, M6PR, IDS, RHBDD2, CHPF2, NUCB2, GPX4, UPRT, CST2, TBK1, RRM1, ELMO2, RRP8, MGAT2, CHAF1B, RPS19, COL5A1, SFRP1, PROS1, PXDN, SLC35C1, SLC7A1, NFIB, ANGPTL4, DDI2, CHSY1, TTC4, DEGS1, ADAM10, LSM12, TRIM24, SLC26A2, CTSO, FOSL1, NOP10, MAN2B1, PIK3C3, SLC4A2, SLC6A17, AGGF1, INHBA, C1orf56, FBLN5, TMEM185B, TM9SF4, ANTXR1, CUX1, SLIT3, ZDHHC17, LAMTOR1, PRKAA1, ATP1B3, PLP2, CCN1, DYSF, PRDX4, DNAJC5, CRK, MYCBP, MAN2A1, RAE1, FIBIN, FKBP2, ABHD13, C4A, MSMP, COXFA4, SNRPA, AURKA, ERCC6L, GALNT10, PPP1R14B, DGKA, SMPDL3A, GPR143, PRG4, HNRNPLL, MAP4K4, QSOX1, PPT1, VCPIP1, IGF2, MBLAC2, VKORC1L1, GNPTG, TSPAN14, EGFR, MTDH, FLAD1, SLC9A7, RUSF1, LOXL1, C1GALT1C1, HEXB, NUP88, ZNF607, MCFD2, SLC3A2, VAMP3, SLC20A2, GJA1, AKAP12, CFI, EMP3, SERPINA1, DCTD, GNAI3, TMEM230, RTRAF, DDRGK1, RARRES2, GPC1, NDFIP1, CD9, GOLIM4, TGFB1, SLC12A4, CNOT2, LANCL1, VPS45, THSD4, SYNGR2, MLEC, ULBP3, GLCE, HBEGF, FAM3A, RELN, CD2AP, PDLIM4, NCDN, SLC4A7, DDX3X, SCP2, SARNP, BIRC6, CPA2, ACAA1, NUBP2, EMC8, TRIQK, IL25, SEPTIN8, PDGFRL, PSG5, PLBD2, TUBGCP3, POGLUT3, SYPL1, FAM234A, MLH1, BARHL2, CMTM6, ERAP1, TRAPPC8, MINPP1, P4HA1, CORO2B, YAP1, OSBPL2, KDM1A, CORO1C, SCPEP1, LMBR1L, RAB11FIP2, TVP23B, SRC, EMC4, AIG1, NOTCH2, BCL2L1, CYB561D2, RNPEP, GSTO1, FMN2, TFE3, PDCD10, THOC2, ATP2C1, PIK3R4, MESD, STX4, TOP2B, CMTR1, KIF1C, FN1, DNER, SLC38A2, MTMR2, ENTPD4, SYT1, LIPE, TMCO1, GNG5, ITGA6, STX6, ATAD3A, CST3, DHRS1, MCRIP1, TGFB2, OLFML2B, GMNN, TMEM9, PPP1R7, FPGS, UTP18, LNPEP, TMEM115, ITGAV, CNPY3, POFUT4, KHSRP, SLIT1, NTM, DPY19L1, GAPVD1, CNPY4, ARSB, MEGF9, CD109, UTP4, MAMDC2, ACOX1, TXNDC12, UST, TARS1
